Paper: PMC6643643
Gene lists read by software from the paper's tables and supplementary files (Rummagene). Names were converted to human gene symbols, whatever the organism studied; row order is not kept.

Column: supplementry_table_hmg_revised_ddz067.xlsx-3_DMRs-refGene_name
Caption: Click here for additional data file
Genes (10): COL9A1, FAM228A, GNAS, GRID2IP, HLA-E, LEP, RPL37A, RPLP1, SLC9C1, TCEA2

Column: supplementry_table_hmg_revised_ddz067.xlsx-5_Methyl-Exp_gasfumes-ensembl_gene_id
Caption: Click here for additional data file
Genes (126): ABHD10, ABHD16B, ABI3, ACADSB, AIMP2, ANKRD61, ARFRP1, ATAD2B, ATG3, ATP5F1E, BTLA, BUB3, C10orf88, C20orf204, C3orf52, CALU, CCZ1B, CD200, CTSZ, CUZD1, CYTH3, DAGLB, DLX4, DNAJC5, EDN3, EIF2AK1, FAM117A, FAM220A, FAM228B, FKBP1B, FTO, GARIN1A, GCSAM, GLCE, GMEB2, GNAS, GNGT2, GRID2IP, HELZ2, HILPDA, HTRA1, IGFBP2, IKZF5, IMPDH1, INTS15, IRX3, ITSN2, KAT7, KDELR2, KIF23, KLHL29, LEP, LRRC4, METTL2B, MFSD2B, MYT1, NCOA1, NELFCD, NGFR, NKAPL, OPRL1, PAQR5, PCMTD2, PECR, PFN4, PGBD1, PHB1, PHLDB2, PHOSPHO1, PLCXD2, PLEKHA1, PMS2, PRELID3B, PRPF6, PRRT4, PSTK, RAB22A, RAC1, RBM28, RGS19, RPGRIP1L, RPL37A, RPLP1, RTEL1, SAMD10, SF3B6, SLC2A4RG, SLC35A5, SLC35B1, SMAD5, SMARCAL1, SND1, SPOP, STMN3, STX16, TAC4, TCEA2, TGFBI, TMEM169, TP53I3, TPD52L2, TRIM27, TUBB1, UBXN2A, UCKL1, USP42, VAPB, WDCP, XRCC5, ZBTB46, ZDHHC4, ZGPAT, ZKSCAN3, ZKSCAN4, ZKSCAN8, ZNF12, ZNF311, ZNF316, ZNF512B, ZNF652, ZNF831, ZNF853, ZSCAN12, ZSCAN26, ZSCAN31, ZSCAN9

Column: supplementry_table_hmg_revised_ddz067.xlsx-5_Methyl-Exp_gasfumes-gene
Caption: Click here for additional data file
Genes (125): ABHD10, ABHD16B, ABI3, ACADSB, AIMP2, ANKRD61, ARFRP1, ATAD2B, ATG3, ATP5F1E, BTLA, BUB3, C10orf88, C20orf204, C3orf52, CALU, CCZ1B, CD200, CTSZ, CUZD1, CYTH3, DAGLB, DLX4, DNAJC5, EDN3, EIF2AK1, FAM117A, FAM220A, FAM228B, FKBP1B, FTO, GARIN1A, GCSAM, GLCE, GMEB2, GNAS, GNGT2, GRID2IP, HELZ2, HILPDA, HTRA1, IGFBP2, IKZF5, IMPDH1, INTS15, IRX3, ITSN2, KAT7, KDELR2, KIF23, KLHL29, LEP, LRRC4, METTL2B, MFSD2B, MYT1, NCOA1, NELFCD, NGFR, NKAPL, NPEPL1, OPRL1, PAQR5, PCMTD2, PECR, PFN4, PGBD1, PHB1, PHLDB2, PHOSPHO1, PLCXD2, PLEKHA1, PMS2, PRELID3B, PRPF6, PRRT4, PSTK, RAB22A, RAC1, RBM28, RGS19, RPGRIP1L, RPL37A, RPLP1, RTEL1, SAMD10, SLC2A4RG, SLC35A5, SLC35B1, SMAD5, SMARCAL1, SND1, SPOP, STMN3, STX16, TAC4, TCEA2, TGFBI, TMEM169, TP53I3, TPD52L2, TRIM27, TUBB1, UBXN2A, UCKL1, USP42, VAPB, WDCP, XRCC5, ZBTB46, ZDHHC4, ZGPAT, ZKSCAN3, ZKSCAN4, ZKSCAN8, ZNF12, ZNF311, ZNF316, ZNF512B, ZNF652, ZNF831, ZNF853, ZSCAN12, ZSCAN31, ZSCAN9

Column: supplementry_table_hmg_revised_ddz067.xlsx-6_Methyl-Exp_minedust-ensembl_gene_id
Caption: Click here for additional data file
Genes (50): ABCF1, ATAT1, C6orf136, CLPTM1L, COL19A1, DDR1, DHRS7B, DHX16, FAM135A, FLOT1, FTO, GLCE, GNL1, HLA-E, IER3, IRX3, KIF23, LGALS9B, LMBRD1, LPCAT1, MAP2K3, MDC1, MRPL36, MRPS18B, NDUFS6, NRM, PAQR5, POLR1H, PPP1R10, PPP1R11, PPP1R18, PRR3, RNF39, RPGRIP1L, RPLP1, RPP21, SDHAF4, SLC12A7, SLC6A19, SLC6A3, SMAP1, TERT, TMEM11, TRIM10, TRIM26, TRIM39, TRIM40, TUBB, USP22, VARS2

Column: supplementry_table_hmg_revised_ddz067.xlsx-6_Methyl-Exp_minedust-gene
Caption: Click here for additional data file
Genes (51): ABCF1, ATAT1, C6orf136, CLPTM1L, COL19A1, DDR1, DHRS7B, DHX16, FAM135A, FLOT1, FTO, GLCE, GNL1, HLA-E, IER3, IRX3, KIF23, LGALS9B, LMBRD1, LPCAT1, MAP2K3, MDC1, MRPL36, MRPS18B, NATD1, NDUFS6, NRM, PAQR5, POLR1H, PPP1R10, PPP1R11, PPP1R18, PRR3, RNF39, RPGRIP1L, RPLP1, RPP21, SDHAF4, SLC12A7, SLC6A19, SLC6A3, SMAP1, TERT, TMEM11, TRIM10, TRIM26, TRIM39, TRIM40, TUBB, USP22, VARS2
